Paper: PMC8354572
Gene lists read by software from the paper's tables and supplementary files (Rummagene). Names were converted to human gene symbols, whatever the organism studied; row order is not kept.

Column: v1.xml-Table_2-Unnamed_2
Genes (5): MT-ND1, MT-ND4, MT-ND6, NR4A2, TNFSF15
